Gene lists read by software from the paper's tables and supplementary files (Rummagene). Names were converted to human gene symbols, whatever the organism studied; row order is not kept.

Genes (5): CASP1, PLBD1, PLSCR1, RAC2, SLN
Column: 41598_2022_Article_26389.pdf-50-Unnamed_7; 41598_2022_Article_26389.pdf-52-Unnamed_7; 41598_2022_Article_26389.pdf-53-Unnamed_7

Genes (28): AIFM1, CASP1, CASP5, CASP9, CFLAR, CHMP2A, CHMP4C, FADD, FAS, GSDMA, GZMA, GZMB, IL18, IRF1, MEFV, NLRP1, NLRP7, NOD1, PLCG1, PRKACA, PYCARD, RIPK1, RIPK3, TLR3, TNFRSF10A, TP63, TRADD, ZBP1
Column: 41598_2022_Article_26389.pdf-80-CASP7

Genes (5): CD274, IDO1, IL10, IL4, LAG3
Column: 41598_2022_Article_26389.pdf-82-Unnamed_4

Genes (34): ABCC3, ANXA2, C1R, CABP1, CFI, COL1A1, COL3A1, COL4A2, CP, CXCL10, FCGBP, FCGR3A, GABRD, GBP1, GPNMB, IGFBP2, LTF, MGP, NEFL, PDPN, PLAU, POSTN, S100A11, S100A4, SERPINA1, SERPINA3, SOCS3, SPOCD1, SPP1, SRPX2, TIMP1, TMT1B, TNFRSF12A, TYMP
Column: 41598_2022_Article_26389.pdf-83-CD163

Genes (31): ABCC8, ACTL6B, ATCAY, CACNG2, CAMK2A, CHGA, CHGB, CPLX2, CRTAC1, CUX2, DDN, GABRB3, GABRG2, GRIN1, INA, JPH3, KCNIP2, L1CAM, NRSN1, PACSIN1, PCSK2, RGR, SCRT1, SNAP25, SNAP91, SNCB, ST8SIA3, SVOP, SYT4, VSNL1, VSTM2A
Column: 41598_2022_Article_26389.pdf-84-NEFL

Paper: PMC9770564
